Paper: PMC2683353
Gene lists read by software from the paper's tables and supplementary files (Rummagene). Names were converted to human gene symbols, whatever the organism studied; row order is not kept.

Column: v1.xml-Table_1-Molecular_Target
Genes (9): EGFR ERBB2 FLT3 KDR MAP2K7 PDGFRB SRC VEGFA ZHX2
